Paper: PMC11081956
Source: Rummagene, which extracts columns of genes from supplementary tables. Genes are given as human symbols even where the study used another organism, and not in the table's order.

Column: 41598_2024_59676_MOESM12_ESM.xlsx-Sheet1-Supplementary_Table_1_Post-progression_survival_analysis_table_of_9_significantly_expressed_overlapping_genes
Genes (9): TCF7L2, MAPK9, AXIN1, FZD2, PLCB3, FBXW11, RAC3, CACYBP, RHOA
